Paper: PMC12664395
Gene lists read by software from the paper's tables and supplementary files (Rummagene). Names were converted to human gene symbols, whatever the organism studied; row order is not kept.

Column: mmc4.xlsx-Sheet1-Table_S6_40_proteins_were_selected_to_perform_the_PRM_experiment
Genes (40): CRK GNB1 SNX5 LAMC1 CAPG PRDX3 ERP29 NDUFS1 GSS DLD DNM2 ATP6V1A PSMC5 FH PDLIM5 PPP1CA NUP93 RPL8 TRAP1 HK1 ATP1B3 STAU1 PACSIN2 PPP2R1A PSME1 KRAS CYCS FLII FLOT2 RAB10 MIF PDLIM7 TWF1 SERPINB3 SNX3 COL1A1 CDC42 NNT MYADM SKP1
